Paper: PMC8334858
Gene lists read by software from the paper's tables and supplementary files (Rummagene). Names were converted to human gene symbols, whatever the organism studied; row order is not kept.

Column: Table_5.XLSX-Sheet2-GeneSymbol; Table_5.XLSX-Sheet2-Gene
Caption: The number of differentially expressed genes for clusters 1–8 ranged from 37 to 188 (**Supplementary Table 5**)  Click here for additional data file
Genes (474): AAK1, ACAT1, ACTA2, ACTB, ACTC1, ACTG1, ACTN1, ADAM12, ADAM33, ADAM8, ADAMTS18, ADAMTS6, ADAMTSL4, ADM, AEBP1, AFAP1, ALCAM, ALDOA, ALOX15, ALPK2, AMD1, ANK3, ANKRD45, ANKS1A, ANXA1, ANXA2, ANXA4, APOE, AREG, ARHGAP29, ARHGAP8, ARHGDIB, ARL5A, ARL6IP5, ARPC2, ARRDC3, ATG9B, ATP10D, ATP5F1B, ATP5F1E, ATP5MC2, ATP5MC3, ATP5ME, ATP6V0E1, ATP6V1G1, ATP7B, BACH1, BEX3, BLNK, BRK1, BRWD1, BST1, BTF3, BTG3, C19orf33, C1QTNF4, C5orf46, CA3, CACNA1D, CALB2, CALD1, CALR, CAV1, CCBE1, CCDC88A, CCN1, CCN2, CCNH, CCSAP, CD24, CD59, CD63, CD99, CDH10, CDH11, CDH3, CELSR1, CFLAR, CGA, CHCHD2, CHD9, CKB, CLCN5, CLDN15, CLIC3, CLTB, CMYA5, CNDP2, COL17A1, COL1A1, COL1A2, COL3A1, COL4A1, COL4A2, COL7A1, COLEC12, COTL1, COX6A1, COX7C, COX8A, COXFA4, CPE, CRISPLD2, CSF2RA, CSF3R, CSNK1A1, CSRP1, CST6, CTNND1, CTSV, CTTNBP2, CYBA, CYP11A1, CYP19A1, DAB2, DDHD1, DDIT4, DIO2, DIO3, DLG5, DNM1L, DOCK5, DOP1B, DPP7, DSP, DUSP9, DYNC2I1, DYNLL1, ECE1, EDF1, EEF1A1, EEF1B2, EEF1D, EEF1G, EGFR, EGLN3, EIF1, EIF2S1, EIF3J, ELAVL2, ELF3, EMP2, ENG, EPS8L1, ERICH1, F3, FABP3, FAU, FBLIM1, FBXL5, FCGRT, FDX1, FHIT, FHL2, FLNB, FLT1, FN1, FNDC3B, FOXN3, FSTL1, FTH1, FTL, FYB1, GABARAP, GABRE, GABRG3, GABRP, GALNT1, GAPDH, GARRE1, GATA2, GATA3, GCM1, GLIS3, GNAS, GNG5, GPRC5A, GRHL1, GSN, GSTP1, GUCY1A1, H2AC25, H2AJ, H3-3A, H3-3B, HAND1, HEG1, HERPUD1, HEY1, HILPDA, HINT1, HLA-A, HLA-C, HLA-G, HMGB3, HNRNPAB, HOPX, HSD17B1, HSD3B1, HSPA2, HSPB1, HTRA1, HTRA4, ID3, IDH2, IER2, IER3, IFITM3, IGDCC3, IGFBP5, IL1RAP, IMPA2, IQGAP1, ISM2, ITGA2, ITGB1, ITGB6, ITIH5, JARID2, KARS1, KCNA7, KCNK1, KIAA1217, KLF6, KRT17, KRT19, KRT8, LAMC2, LAPTM4B, LDHA, LDHB, LGALS1, LGALS3, LIMCH1, LOXL2, LUM, MAGI2, MAML2, MANBA, MAP7D3, MBD3, MBNL2, MBNL3, MCFD2, MDK, MDM4, MEGF6, MEIS2, MEST, MFAP5, MGLL, MICAL3, MID1, MIF, MMP2, MORC4, MRC2, MYC, MYCN, MYL6, MYL9, MYO10, MYOF, NABP1, NACA, NAP1L1, NCOR2, NDNF, NDRG1, NDUFA11, NDUFB11, NDUFB2, NDUFC2, NDUFS5, NEB, NECTIN3, NECTIN4, NEDD9, NEK6, NET1, NME2, NME4, NPC2, NPPB, NPY, NRP2, NTM, NTRK2, NUCB2, NUP58, NXPH2, OAZ1, P2RY6, P4HA1, PAGE4, PAK3, PAPPA2, PATJ, PCDH7, PCDH9, PDGFRB, PDIA6, PDLIM2, PDLIM5, PFDN5, PGCKA1, PGF, PHLDB3, PIP4P2, PLAC8, PLAGL1, PLCL2, PLD3, PLEKHA1, PLEKHA5, PLEKHA6, PLIN2, PMAIP1, PNCK, PPDPF, PRDX6, PRR15, PRR9, PRRG1, PRSS23, PRTG, PSMA7, PTGES, PTH1R, PTMA, PTMS, PTN, PTPRE, PTPRM, PYGL, QSOX1, RAB11A, RAB13, RACK1, RAMP1, RAP2B, RARRES1, RASGRF2, RASSF7, RDH13, RESF1, REV3L, RHOBTB1, RHOBTB3, RIMS2, RIPOR2, RNASEK, RUNX1T1, RXYLT1, RYBP, S100A10, S100A11, S100A13, S100A6, SACK1D, SASH1, SELENOW, SEM1, SEMA4C, SERF2, SERINC5, SERPINB6, SERPINB9, SESN3, SFN, SH2D3A, SH3BGRL3, SLC1A6, SLC25A3, SLC25A37, SLC25A6, SLC2A1, SLC2A3, SLC40A1, SLC43A2, SLC44A2, SLC4A4, SLC5A3, SLC60A2, SLC6A8, SLCO2A1, SLCO4A1, SLN, SMARCA1, SMS, SNRPD1, SORBS2, SOX2, SOX4, SPARC, SPINT2, SPNS2, SPOPL, SPP1, SRGAP2, SRP14, SRSF2, SRSF5, SSR4, STK10, STMN1, SUMO2, SYDE1, SYNE3, SYT10, SYT16, TACSTD2, TAGLN, TAGLN2, TAOK3, TBCA, TCF7L2, TENM3, TES, TFPI2, TFRC, TGFB1, TGFBI, TIMP1, TINAGL1, TIPIN, TKT, TMBIM6, TMEM14C, TMEM97, TMSB10, TMSB4X, TNFAIP2, TNFRSF1B, TNNT2, TOR1AIP2, TPM1, TPT1, TRAK1, TRIM17, TRIM38, TRIM55, TRIM60, TRIO, TSHZ2, TUBA1B, TUBB2A, TUBB6, TXN, TYMP, UBA52, UBB, UBE2Q2, UGCG, UGP2, ULK1, UNC13C, UPF2, UQCR10, UQCR11, VEGFA, VEZT, VGLL3, VIM, VIT, WEE1, WSB1, XAGE2, ZNF114, ZNF331, ZNF737, ZNF765, ZNF804A, ZNRF2

Column: Table_4.XLSX-Table_S3-GeneSymbol
Caption: expression of several genes considered to be highly expressed in placental syncytioTB (Figure 4A, **Supplementary Table 4**)  Click here for additional data file
Genes (93): ABHD5, AKR1B1, ALAS1, ANXA1, ARHGAP24, ATP6V1C2, BZW2, CAPN6, CDKN1C, CDO1, CEBPA, CGA, CLIC3, CLIP1, COBLL1, CSF2RA, CSF3R, CYP11A1, CYP19A1, DAB2, EGFR, EPS8L1, ERVFRD-1, ERVV-1, ERVW-1, ESRRG, EZR, FAM13A, FAR2, FDX1, GADD45G, GATA2, GATA3, GDF15, GRHL1, GULP1, HDAC5, HEXIM1, HILPDA, HMGB3, HPGD, HSD17B1, HSD3B1, HSPB8, INHA, INSL4, KCNN4, KIAA0040, KRT18, KRT23, KRT8, LGALS13, LGALS16, MAN1A2, MORC4, MSX2, MUC15, NECTIN4, PDE4DIP, PGF, PHLDA2, PHOSPHO1, PKIB, PLIN2, PRKCZ, RASA1, RBM47, RDH13, RHOBTB1, S100P, SDC1, SECISBP2L, SEMA6A, SIAH1, SLC13A4, SLC22A11, SLC26A2, SLC40A1, SLC43A2, SLC49A4, SQSTM1, TACC2, TBX3, TDRP, TFAP2A, TFPI2, TFRC, TINCR, TOP1, TSC22D1, VAV3, VGLL1, XAGE2

Column: Table_3.XLSX-Table_S2-Cluster_1
Caption: these two groupings. The gene expression signatures that distinguished the clusters are shown in **Supplementary Table 3**  Click here for additional data file
Genes (120): ACTB, ACTC1, ACTG1, ANXA2, APLP2, APOE, ARPC3, ATP6V0E1, B2M, CALR, CALU, CD59, CD63, CD99, CFL1, CGA, CLDN6, CLIC1, COL1A1, COL1A2, COL3A1, COX4I1, COX6A1, COX6B1, COX7C, COXFA4, CPE, CST3, CTHRC1, CYBA, DIO3, DYNLL1, EEF1A1, EEF1B2, EEF1G, EEF2, EIF1, FAU, FBLN1, FSTL1, FTH1, FTL, GABARAP, GAPDH, GLB1, GNAS, H2AZ1, H3-3A, HINT1, HLA-C, HSP90AA1, HSP90AB1, HSP90B1, HSPA5, HSPA8, IFI6, IFITM3, IGFBP2, IGFBP3, IGFBP5, ITGB1, ITM2B, KRT18, KRT19, KRT8, LAPTM4A, LUM, LY6E, MDK, MFAP5, MMP2, MYL6, NACA, NDUFA13, NDUFC2, NME2, NPC2, NPM1, NPY, NUCB2, OAZ1, OST4, PDIA3, PDIA6, PLD3, PPDPF, PPIB, PSAP, PSMA7, PTMA, PTN, RACK1, RAMP1, RCN1, RNASEK, S100A10, S100A11, SERF2, SPARC, SPINT2, SPP1, SRP14, SSR4, STMN1, TBCA, TFPI, TIMP1, TIMP3, TMBIM6, TMEM59, TMSB10, TMSB4X, TPT1, TUBA1B, TUBB, UBA52, UBB, UBC, UQCRB, VIM

Column: Table_3.XLSX-Table_S2-Cluster_2
Caption: these two groupings. The gene expression signatures that distinguished the clusters are shown in **Supplementary Table 3**  Click here for additional data file
Genes (153): AAK1, ACSM3, ADAM12, ADAMTS18, ADAMTS6, ADAMTSL4, AFDN, ANK3, ANKRD26, ANKS1A, ARHGAP29, ARID1B, ASPSCR1, ATF6B, ATF7IP2, ATM, ATRX, ATXN1, AUTS2, BAZ2B, BCL11A, BRD9, C19orf25, CCDC66, CCSER1, CDH10, CDK13, CEP43, CHD9, CTTNBP2, DCAF6, DDX17, DIP2A, DLG1, DYNC2I1, EPN2, ERICH1, FAM110B, FOXP1, GABRP, GCNT2, GCSH, GOLGA8A, GOLGA8B, GPATCH2, GPM6B, GPR155, HOOK2, IGFBP5, INTS6, ITGB6, JMJD1C, KANSL1, KAT6B, KCNMA1, KDM5B, LIMCH1, LRRN1, LUC7L3, LYPD6B, MAGI2, MAML2, MED13L, MEIS1, MEIS2, MERTK, MPHOSPH8, N4BP2L2, NAV2, NKTR, NPEPPS, NR3C1, NSD1, OBSCN, OFD1, ORC4, P2RY6, PAPPA2, PATJ, PBX1, PCDH7, PCDH9, PDCD7, PDGFRB, PHF14, PHYKPL, PIK3C2G, PKN2, PLAG1, PLEKHA5, PLXDC2, PNISR, PNKP, PNN, POGZ, POLR2J3, PPP6R2, PRDM5, PRH1, PRICKLE2, PRMT2, R3HDM2, RALGPS2, RANBP17, RBM39, RBM5, RBM6, RESF1, RHOU, RNPC3, RSRP1, RUNX1T1, RYR2, SCUBE3, SERINC5, SF1, SHPRH, SLC25A37, SMAD2, SMARCC2, SPG7, SSBP2, STX16, SYNGAP1, TANC2, TCF4, TET1, THUMPD1, TJP2, TLE4, TLN2, TTC14, TTC17, TTC19, TULP4, TUT4, USP9Y, WSB1, ZFP14, ZFYVE16, ZMYM2, ZNF207, ZNF430, ZNF431, ZNF519, ZNF521, ZNF638, ZNF66, ZNF708, ZNF714, ZNF737, ZNF827, ZNF83

Column: Table_3.XLSX-Table_S2-Cluster_3
Caption: these two groupings. The gene expression signatures that distinguished the clusters are shown in **Supplementary Table 3**  Click here for additional data file
Genes (606): ABRACL, ACAT2, ACTA2, ACTB, ACTC1, ACTG1, ACTR3, ADH5, AHSA1, AKR7A2, ALDOA, ALYREF, ANAPC11, ANKRD1, ANP32A, ANP32B, ANXA2, ANXA3, ANXA5, AP1S1, AP2M1, AP2S1, APRT, ARF1, ARF3, ARF4, ARF5, ARHGDIB, ARL2, ARL3, ARLN, ARPC1A, ARPC1B, ARPC2, ARPC3, ARPC5, ARPC5L, ATOX1, ATP5F1A, ATP5F1B, ATP5F1C, ATP5F1E, ATP5IF1, ATP5MC1, ATP5MC2, ATP5MC3, ATP5ME, ATP5MF, ATP5MG, ATP5MJ, ATP5MK, ATP5PB, ATP5PD, ATP5PF, ATP5PO, ATP6V1F, ATP6V1G1, ATXN10, AURKAIP1, BANF1, BEX3, BEX4, BLOC1S1, BLVRB, BRK1, BTF3, BUD31, BZW1, C12orf75, C14orf119, C19orf33, C19orf53, C1QBP, CA3, CALB2, CALM1, CALM2, CALM3, CAP1, CAPG, CAPNS1, CAPZB, CAV1, CAVIN1, CAVIN3, CCDC124, CCNB1, CCT2, CCT3, CCT4, CCT5, CCT7, CCT8, CD24, CDC42, CDKN1A, CDV3, CEBPD, CFL1, CHCHD2, CHCHD5, CHMP2A, CHMP5, CIAO2B, CIB1, CISD1, CKS1B, CKS2, CLIC1, CLIC3, CLPP, CLTA, CLTB, CNBP, CNN1, CNN2, CNN3, COMMD6, COPE, COPS9, COPZ1, COTL1, COX17, COX4I1, COX5A, COX5B, COX6A1, COX6B1, COX6C, COX7A2, COX7A2L, COX7B, COX7C, COX8A, COXFA4, COXFA4L3, CRABP2, CSNK2B, CSRP1, CSRP2, CST6, CSTB, CYB5A, CYB5R3, CYC1, CYCS, DBI, DCTN3, DDAH2, DDT, DGUOK, DMAC1, DNAJA1, DNAJC8, DPY30, DRAP1, DSTN, DUT, DYNLL1, DYNLRB1, DYNLT1, EBNA1BP2, ECH1, ECHS1, EDF1, EEF1A1, EEF1B2, EEF1D, EEF1G, EEF2, EID1, EIF1, EIF2S1, EIF2S2, EIF3D, EIF3F, EIF3G, EIF3I, EIF3K, EIF4A1, EIF4A3, EIF4E2, EIF4EBP1, EIF4H, EIF5A, EIF6, ELOB, EMC6, ENO1, EPSTI1, ERH, ESD, ETFB, EZR, FABP5, FAU, FBL, FH, FIS1, FKBP1A, FKBP3, FKBP8, FLNC, FSCN1, FTH1, GABARAP, GABARAPL2, GADD45GIP1, GAPDH, GDI2, GET3, GGCT, GHITM, GIPC1, GLO1, GLRX3, GLRX5, GNAS, GNB2, GNG5, GPX4, GSN, GSTO1, GSTP1, GTF2H5, GYG1, H1-10, H2AJ, H2AZ1, H3-3A, H3-3B, HAND1, HEBP1, HINT1, HMGA1, HMGB1, HMGB2, HMGB3, HMGN1, HMGN2, HNRNPA0, HNRNPA1, HNRNPAB, HNRNPF, HNRNPH2, HNRNPK, HNRNPM, HSBP1, HSP90AA1, HSP90AB1, HSPA4, HSPA8, HSPD1, HSPE1, IDH2, IFITM3, IL32, ILF2, IMPDH2, ISG15, JPT1, KPNA2, KRT17, KRT18, KRT19, KRT7, KRT8, LAMTOR1, LAMTOR2, LAMTOR4, LAMTOR5, LASP1, LDHA, LDHB, LGALS1, LGALS3, LMNA, LSM2, LSM3, LSM4, LSM7, MAGED1, MAGED2, MAGOH, MAPRE1, MARCKS, MARCKSL1, MDH1, MDH2, MFAP1, MGST3, MICOS10, MICOS13, MIF, MLLT11, MORF4L1, MORF4L2, MRFAP1, MYC, MYL12A, MYL12B, MYL6, MYL9, MZT2B, NAA38, NACA, NAP1L1, NDN, NDUFA1, NDUFA11, NDUFA12, NDUFA13, NDUFA2, NDUFA3, NDUFA6, NDUFA7, NDUFA8, NDUFAB1, NDUFAF3, NDUFB1, NDUFB10, NDUFB11, NDUFB2, NDUFB3, NDUFB4, NDUFB5, NDUFB6, NDUFB7, NDUFB8, NDUFB9, NDUFC2, NDUFS4, NDUFS5, NDUFS6, NDUFS7, NDUFS8, NDUFV2, NEDD8, NHP2, NME1, NME2, NOP10, NPM1, NPPB, NUCKS1, NUCLEOLIN, NUDC, NUTF2, OAZ1, OCIAD2, ODC1, OLA1, OST4, PA2G4, PAPSS1, PARK7, PARP1, PBDC1, PCBP1, PCNA, PDAP1, PDCD5, PDLIM1, PEBP1, PFDN2, PFDN4, PFDN5, PFKL, PFKP, PFN1, PFN2, PGAM1, PGK1, PHB1, PHB2, PHLDA3, PHPT1, PKM, PLAAT3, PLIN3, PLS3, POLR2F, POLR2G, POLR2I, POLR2L, POMP, PPA1, PPDPF, PPIA, PPM1G, PPP1CA, PPP1R14B, PPP1R7, PPP2CA, PPP2R1A, PRDX1, PRDX2, PRDX3, PRDX5, PRDX6, PRELID1, PRMT1, PRR15, PSMA2, PSMA4, PSMA5, PSMA7, PSMB1, PSMB2, PSMB3, PSMB4, PSMB5, PSMB6, PSMB7, PSMC1, PSMC3, PSMC4, PSMC5, PSMD2, PSMD7, PSMD8, PSMD9, PSME1, PSMG1, PTGES3, PTMA, PTMS, PTTG1, PUF60, RAB11A, RAB1A, RAB25, RAB2A, RAB32, RAB5C, RAB7A, RAC1, RACK1, RALY, RAN, RANBP1, RBM8A, RBX1, RHOA, RHOC, RNF181, ROMO1, RPA3, RRAS, RTF2, RTRAF, S100A10, S100A11, S100A13, S100A16, S100A4, S100A6, SAP18, SBDS, SCAND1, SCP2, SDCBP, SEC61B, SEC61G, SELENOH, SELENOK, SEM1, SEPTIN7, SERBP1, SERF2, SET, SF3B5, SF3B6, SFN, SH3BGRL3, SKP1, SLC25A1, SLC25A3, SLC25A4, SLC25A5, SLC25A6, SLIRP, SLN, SMS, SNRPB, SNRPB2, SNRPC, SNRPD1, SNRPD2, SNRPD3, SNRPE, SNRPF, SNRPG, SNU13, SNX2, SNX3, SOD1, SPAG7, SRI, SRP14, SRP9, SRSF9, SSB, SSBP1, ST13, STIP1, STMN1, STMN2, STOML2, STRAP, SUB1, SUCLG1, SUMO2, TAF9, TAGLN, TAGLN2, TALDO1, TAX1BP3, TBCA, TBCB, TCEAL8, TCEAL9, TCP1, TGM2, TIMM13, TIMM17B, TIMM8B, TIPIN, TMA7, TMEM14C, TMEM160, TMEM256, TMEM258, TMSB10, TMSB4X, TOMM5, TOMM6, TOMM7, TPI1, TPM2, TPM3, TPM4, TPT1, TRAPPC1, TRAPPC2L, TRAPPC4, TRAPPC5, TRIM28, TRIR, TRMT112, TSPYL1, TUBA1A, TUBA1B, TUBA1C, TUBB, TUBB2A, TUBB2B, TUBB3, TUBB4B, TUBB6, TXN, TXNDC17, TYMS, UBA52, UBB, UBC, UBE2C, UBE2L3, UBE2M, UBE2N, UBE2S, UBL5, UCHL1, UQCC2, UQCR10, UQCR11, UQCRB, UQCRC1, UQCRFS1, UQCRH, UQCRQ, UXT, VAMP8, VAT1, VBP1, VCP, VDAC1, VDAC2, VDAC3, VIM, VPS25, VPS29, WDR1, WDR83OS, XAGE2, XRCC6, YBX1, YBX3, YWHAB, YWHAE, YWHAG, YWHAH, YWHAQ, YWHAZ, ZNHIT1, ZYX

Column: Table_3.XLSX-Table_S2-Cluster_4
Caption: these two groupings. The gene expression signatures that distinguished the clusters are shown in **Supplementary Table 3**  Click here for additional data file
Genes (127): AADAT, AAK1, ADAMTS18, ADAMTSL4, ADCY10, AHI1, AKAP13, ANK3, ANKRD1, ANKRD36C, ANKRD45, ARGLU1, ARHGAP29, ARHGAP8, ARHGEF10, ATF7IP2, BRD9, CALD1, CCDC14, CCDC141, CCSER1, CDH10, CDK13, CEMIP2, CHD9, CMTR2, CSF3R, CTNND1, DCAF6, DDX17, DIP2A, DLG1, DMTF1, DST, DYNC2I1, EHBP1, EML4, EPN2, ERICH1, FNDC3B, FOXP1, GABRP, GARRE1, GCSH, GLCCI1, GLIS3, GOLGA8A, GOLGA8B, GPATCH2, GPATCH8, GPBP1, GPM6B, GPRC5A, GSDME, HERC4, HOOK2, HSD3B1, INTU, ITGB6, KANSL1, KATNBL1, KIFC3, KLF8, LIMA1, LRRN1, MAGI2, MAML2, MBNL2, MDM4, MED13L, MID1, N4BP2L2, NABP1, NFAT5, NHLRC3, NKTR, NSUN6, ODF2L, PCSK7, PDGFRB, PHKB, PHYKPL, PKN2, PLAGL1, PLEKHH2, PNISR, POLR2J3, PPP6R2, PRH1, PRMT2, PWWP3A, RANBP17, RASAL2, RBM39, RBM5, RBM6, RDH13, REV3L, RIMKLB, RSRP1, SAMD4A, SEMA6D, SH2D3A, SLC1A3, SLC25A37, SLC2A3, SLC60A2, STX16, SUGP2, SYT16, TAF1D, TANC2, TCF25, TCF7L2, TEAD1, TENM3, THRB, TLE4, TRA2A, TTC3, USP9Y, UTY, WSB1, ZNF431, ZNF737, ZNF83, ZNG1E

Column: Table_3.XLSX-Table_S2-Cluster_5
Caption: these two groupings. The gene expression signatures that distinguished the clusters are shown in **Supplementary Table 3**  Click here for additional data file
Genes (303): ADRM1, AIMP2, AKR1B1, ALAS1, ANXA1, ANXA5, ANXA6, AP2M1, ARF1, ARF4, ARPC3, ATF3, ATG3, ATP1B3, ATP5F1B, ATP5F1D, ATP5MK, ATP5PD, ATP5PF, ATP6V0C, ATP6V1E1, ATP6V1F, ATP6V1G1, AURKAIP1, BASP1, BNIP3, BTF3, BTG1, BZW2, C12orf57, C19orf53, C1orf115, CACYBP, CALM1, CALR, CAMK2N1, CAPN6, CBX3, CD59, CD63, CDKN1A, CDKN1C, CDO1, CEBPA, CEBPB, CEP85, CFL1, CGA, CGB8, CHCHD1, CHMP2A, CITED2, CKMT1A, CKMT1B, CLIC3, CLIC4, CLMB, CLTB, COMMD8, COMT, COPE, COX4I1, COX6A1, COX6C, COX7B, COX7C, CRIP1, CRIP2, CRYAB, CTSL, CYBA, CYCS, CYP11A1, CYP19A1, CYRIA, DAB2, DBI, DDT, DEPP1, DIO3, DNAJA1, DSTN, DUSP5, EDF1, EEF1A1, EEF1B2, EEF1D, EEF1G, EEF2, EHD1, EIF1, EIF2B2, EIF3F, EIF3H, EIF3K, EIF4A1, EIF4G2, ELOB, ELOC, ENO1, EPAS1, ERVW-1, EVA1B, EZR, FAM107B, FAR2, FAU, FDX1, FIBCD1, FKBP8, FTH1, FTL, GABARAP, GDF15, GNG12, GPX4, H1-2, H2AC19, H2AC25, H2AJ, H3-3A, HDAC5, HMGB3, HMOX1, HOPX, HPGD, HSD17B1, HSD17B4, HSP90AA1, HSP90AB1, HSPA8, HSPB1, HSPB8, ID3, IER2, IMPA2, INHA, INSL4, ITM2B, JUNB, JUND, KDELR2, KHK, KIAA0040, KRT18, KRT23, KRT8, KYNU, LGALS13, LGALS16, LMNA, LRRC59, LYN, MAOA, MAP1LC3B, MDH2, MGAT1, MGAT4A, MGST3, MIF, MKNK2, MSX2, MUC15, MVP, MYL12B, NACA, NDUFA13, NDUFB1, NEURL1, NFKBIA, NME2, NPM1, NR2F6, NRBF2, NUCB2, NUPR1, OAZ1, OPN3, PABPC1, PCBP1, PDE4DIP, PDIA3, PDLIM2, PEBP1, PFDN5, PGF, PGM2, PHLDA2, PHOSPHO1, PITPNA, PKIB, PLAAT3, PLIN2, PMAIP1, POMP, POP7, PRDX1, PRDX5, PRDX6, PRELID1, PRKCZ, PRR9, PSMA2, PSMA6, PSMA7, PSMB1, PSMB3, PSMB5, PSMB6, PSMB7, PSMC4, PSMC5, PSMD7, PTGES3, PTMA, PTP4A2, PYURF, RAB11A, RAB2A, RACK1, RALB, RAP1B, RASA1, RBBP7, RCN1, RDX, REEP5, RER1, RFK, RHOA, RHOBTB1, RIPOR2, RNASEK, RNF11, RXYLT1, RYBP, S100A11, S100A7, S100A9, S100P, SAP18, SAT1, SCAND1, SDC1, SDCBP, SEC61G, SELENOT, SERF2, SERP1, SESTD1, SGK1, SH3GLB2, SIAH1, SKP1, SLC25A3, SLC25A6, SLC40A1, SLC49A4, SNU13, SOD2, SP6, SPCS1, SPCS3, SQSTM1, STARD10, TAF12, TALDO1, TDRP, TENT5A, TEX30, TFPI, TFPI2, THOC7, TINCR, TKT, TLCD1, TLE5, TMBIM6, TOP1, TPI1, TPM4, TPT1, TREM1, TSC22D1, TUBB3, UBA52, UBALD2, UBB, UBC, UBL5, UQCR10, UQCRFS1, UQCRH, UXT, VAV3, VCP, VGLL1, XAGE2, YTHDF2, YWHAZ, ZFAND6, ZNF385A, ZNRD2

Column: Table_3.XLSX-Table_S2-Cluster_6
Caption: these two groupings. The gene expression signatures that distinguished the clusters are shown in **Supplementary Table 3**  Click here for additional data file
Genes (351): AAK1, ABHD5, ABTB2, ACER2, ADAM12, ADAMTS1, ADAMTS20, ADGRL3, ADM, AEBP2, AFF1, AKAP17A, AMD1, AMMECR1, ANKDD1A, ANKRD10, ANKRD12, ANXA4, ARHGAP18, ARHGAP24, ARHGAP42, ARHGEF12, ARID5B, ARL4A, ARL5A, ARRDC3, ARSG, ATG2A, ATG9B, ATOSA, ATP10D, ATP2B4, ATP6V0A1, ATP6V1C2, ATXN2, ATXN7, AZIN1, B3GALNT2, BACH1, BCL2, BRAF, BRWD1, BTG1, BZW2, C1orf21, C2orf72, C3orf52, CBLB, CCNH, CCNL1, CCSAP, CD46, CDH5, CDK11A, CDK19, CDYL, CEP68, CEP85, CEP85L, CHD2, CHML, CHSY1, CLIP1, COBL, COBLL1, COL6A1, CPEB4, CPM, CREB3L2, CREBRF, CSF2RA, CSF3R, CSGALNACT1, CSNK1A1, CSNK1E, CWC25, CYP11A1, DAB2, DCP2, DDB1, DGKZ, DHX32, DIXDC1, DLG5, DOT1L, DVL1, DVL3, DYSF, EAF1, EGFR, ELF3, ELMO1, ENG, ENGASE, EPS8L1, EPS8L2, ERBB3, ERV3-1, ERVFRD-1, ERVV-1, ERVW-1, ESRRG, EXPH5, FAM107B, FAM131A, FAM135A, FAM13A, FAM43A, FANCA, FAR2, FBRS, FGD6, FHDC1, FNBP4, FNDC3A, FRMD4A, FURIN, FYB1, GABARAPL1, GABRE, GADD45G, GATA2, GATA3, GDPD5, GPBP1, GPR157, GPR78, GPS2, GPT2, GRAMD2B, GRHL1, GSE1, GULP1, HAP1, HDAC5, HERPUD1, HES1, HEXIM1, HILPDA, HMG20B, HMGCS1, HOOK2, HP1BP3, HPCAL1, HSD17B1, HSD3B1, HTRA4, IDS, IER2, IFRD1, IGF2BP2, IGF2BP3, IGSF10, KATNBL1, KCNA7, KCNK1, KCNN4, KIAA0040, KIAA0232, KLHL8, KMT2C, KYNU, LARP1B, LHFPL4, LONP2, LSS, LYPLA1, MAFF, MAFG, MAFK, MAML3, MAN1A2, MAP3K4, MAST4, MBD6, MBNL2, MBTD1, MCL1, MDM2, MDM4, MED13, MGA, MICALL2, MORC4, MPRIP, MROH1, MUC15, MXD1, MYCN, N4BP2L2, NABP1, NCOA3, NEB, NEBL, NECTIN3, NECTIN4, NFKBIA, NOS3, NUCB2, NUFIP2, NUP58, OPHN1, PAK3, PAXBP1, PBX1, PCF11, PCSK7, PDE4DIP, PDZD2, PGCKA1, PGF, PGPEP1, PHYHIPL, PIK3C2A, PIK3C2B, PIM3, PLCL2, PLEKHA6, PLEKHH1, POF1B, PPARD, PPFIBP1, PPIL2, PPM1B, PPP1CB, PPP1R15B, PPP2R2D, PRKAG2, PRKCZ, PRLR, PRP4K, PRRC2C, PWWP2B, QKI, RAD9A, RAI14, RASA1, RASAL2, RBM25, RBM47, RBMS1, RDH13, RDX, REL, REV3L, RHOBTB1, RHOBTB3, RICTOR, RIMKLB, RIPOR2, RRBP1, RREB1, RYBP, SAT1, SECISBP2L, SEMA6A, SEMA7A, SGK1, SH3BP5, SH3YL1, SHANK2, SIAH1, SIK3, SIN3B, SIRT7, SLC13A4, SLC1A4, SLC22A11, SLC26A2, SLC2A11, SLC30A2, SLC38A2, SLC43A2, SLC44A1, SLC60A2, SLC68A1, SLC7A2, SLC7A8, SLC9A1, SMAD7, SNX27, SORBS1, SP6, SPATA13, SPIRE2, SQLE, SQSTM1, SRRM2, SRSF5, STON1, STRA6, SVEP1, SYDE1, SYNE2, SYNJ2, TACC2, TAF1D, TBC1D20, TBC1D2B, TBX3, TCF25, TEAD3, TECR, TENT5A, TFAP2A, TFAP2C, TFCP2L1, TFRC, TGFBR3, THSD7A, TLK1, TMEM184A, TMEM63A, TNFAIP2, TNFAIP3, TNFRSF1B, TOP1, TOR1AIP2, TRA2B, TREML2, TRIM33, TUT7, TXNRD1, TYRO3, UBQLN1, ULK1, USP3, USP53, VAV3, VEGFA, VEZT, VGLL3, WASL, WDR26, WEE1, WWC1, XIAP, XPOT, ZBTB10, ZBTB38, ZBTB7A, ZCCHC8, ZFHX3, ZFP36L1, ZFP36L2, ZFYVE16, ZMYND8, ZNF114, ZNF217, ZNF292, ZNF765

Column: Table_3.XLSX-Table_S2-Cluster_7
Caption: these two groupings. The gene expression signatures that distinguished the clusters are shown in **Supplementary Table 3**  Click here for additional data file
Genes (174): ADAMTS18, ADAMTS6, AHI1, ANKRD36, ANKRD36B, ANKRD36C, ANKRD45, APOLD1, ARGLU1, ARHGAP11A, ARHGEF10, ARID1B, ASPM, ASXL1, ATAD2, ATAD5, ATR, BCL11A, BRCA1, BRCA2, BRD9, BRIP1, BUB1B, C19orf25, C21orf58, CCDC14, CCDC150, CCDC18, CCDC66, CCSER1, CDCA7, CENPC, CENPE, CENPF, CENPK, CENPL, CEP295, CEP78, CHD9, CHTF18, CLN6, CLSPN, CNTLN, CPAP, CTPS1, CWF19L2, DBF4B, DCLRE1C, DDX11, DDX17, DDX46, DGCR8, DIAPH3, ECT2, EHBP1, ENOSF1, ESCO2, EZH2, FAM111A, FANCA, FANCB, FIGNL1, FOXM1, FUS, G2E3, GEN1, GINS2, GOLGA8B, GPATCH2, GPSM2, GTSE1, HELLS, HERC2, HMGXB4, HNRNPH1, HP1BP3, KANSL1, KCNMA1, KIAA0586, KIF14, KIF20B, KIF23, KIF2C, KNL1, KNOP1, KNTC1, LUC7L3, MAML2, MCM10, MDM4, MEIS2, MIS18BP1, MMS22L, MPHOSPH9, MYO19, N4BP2L2, NCAPD3, NCAPG, NFATC2IP, NHLRC3, NKTR, NR3C1, NSD1, NSD2, NSD3, NSUN6, NUF2, NUP107, NUSAP1, ORC6, PGP, PHIP, PIF1, PILRB, PKN2, PMS1, PNISR, PNKP, PNN, POLE, POLQ, POLR2J3, PRC1, PRH1, PRIM1, PRIM2, PROSER3, PRP4K, PTBP2, PWWP3A, RANBP17, RBM6, RBMX, RFC3, RHOT2, RUNX1T1, SCAPER, SF1, SGO1, SGO2, SLC16A4, SLF1, SLFN13, SMC4, SMCHD1, SRSF10, STK4, SUGP2, SYNC, TAF1D, TANC2, TCF7L2, TET1, TMPO, TOP2A, TOP3A, TPX2, TRIM13, TRIM59, TTF2, TUT4, TYW5, U2SURP, UPF2, WSB1, XRCC2, ZGRF1, ZNF331, ZNF430, ZNF431, ZNF519, ZNF66, ZNF714, ZNG1E

Column: Table_3.XLSX-Table_S2-Cluster_8
Caption: these two groupings. The gene expression signatures that distinguished the clusters are shown in **Supplementary Table 3**  Click here for additional data file
Genes (157): ABL2, ACAP3, ADAMTS9, AFDN, AGRN, AKAP12, AKAP13, ANKRD1, ANKRD11, ANKRD36B, ANKRD36C, ANKRD45, ATP1A1, AXL, B3GALNT2, CAMK2A, CCN1, CCN2, CD44, CDC42BPA, CDH13, CEPT1, CFLAR, COL11A1, COL18A1, COL1A2, COL4A1, COL4A2, COL4A5, COL7A1, CREB5, DDB2, DDX5, DENND2B, DGKH, DLG1, DOCK5, DST, DYNC1H1, ECE1, EDN1, EIF2AK4, ENC1, EXT1, F3, FAT1, FBN2, FLNA, FLNB, FLNC, FN1, FRMD6, GAS6, GCC2, GLS, GOLGA8B, GPATCH2L, HERC4, IDS, IGF2R, IGFBP7, INHBA, IQGAP1, ITGA2, ITGA3, ITGA6, ITGAV, ITGB1, ITPRID2, KATNBL1, KIF1A, KLF6, KLF7, KMT2A, L1CAM, LAMA5, LAMC1, LENG8, LOXL1, LOXL2, LPP, LRP1, LRRN4, MACF1, MAMDC2, MAP1B, MCAM, MDM2, MICAL3, MMP14, MSI2, MYH9, MYOF, NABP1, NES, NFAT5, NFATC2IP, NOVA1, NTM, ODF2L, OXTR, PAPPA, PCNX4, PCSK7, PIEZO1, PIK3R3, PILRB, PLAU, PLEC, PLK3, PLXNA3, PODXL, POU2F2, PPP4R1, PRKAG2, PTPRM, PXDN, RNF19A, RSRP1, SAMD4A, SBF2, SERPINE1, SLC25A37, SLC2A6, SLC4A7, SLC7A5, SMG1, SMURF2, SORBS2, SPAG9, SPON1, SPTAN1, SPTBN1, SRGAP2, SRPX2, SUGP2, SYNJ2, SYTL2, TGFB2, THBS1, THBS3, TMEM132A, TMEM165, TRIML2, TRIO, TTC3, TTLL7, UACA, UGCG, USP9Y, VCL, VPS13C, WDR11, WSB1, YPEL2, ZEB2, ZNF561

Column: Table_3.XLSX-Table_S2-Cluster_9
Caption: these two groupings. The gene expression signatures that distinguished the clusters are shown in **Supplementary Table 3**  Click here for additional data file
Genes (390): ABHD17B, ACACA, ACLY, ADAMTS19, ADGB, ADGRA3, ADGRB3, ADGRV1, AFG2A, AGAP1, AGPAT5, AHCTF1, AKAP9, AMD1, ANK2, ANKHD1, ANKIB1, ANKRD12, ANKRD52, APC, APPBP2, ARHGAP5, ARID2, ARL14EP, ASCC3, ASH1L, ASPM, ATAD2, ATAD5, ATP5F1B, ATP7A, ATRX, ATXN2L, AUTS2, BBX, BDNF, BIRC6, BPTF, BRCA1, BRIP1, BUB1B, BYSL, CACNA2D1, CACNA2D3, CAD, CAPRIN1, CBL, CC2D2A, CCAR1, CCDC191, CCDC88A, CCT2, CDC5L, CDH2, CDKAL1, CELF1, CENPE, CENPF, CEP112, CEP128, CEP135, CEP164, CEP290, CEP295, CEP350, CEP70, CFDP1, CHD1, CHD4, CHD7, CHD9, CHN1, CIC, CKB, CNKSR2, CNOT1, CNOT10, CNOT4, CNST, COPS6, CORIN, CPSF6, CREBZF, CSE1L, CST6, CTDSPL2, CWC27, CYP20A1, DBF4, DCAF1, DCLK1, DDX21, DDX46, DDX5, DHX15, DHX40, DHX9, DLGAP5, DNA2, DNAJC9, DOCK7, DPH1, DPP10, DRAP1, DYNC1I1, DYNC2H1, E2F3, E2F7, ECT2, EHMT1, EIF4ENIF1, EIF4G3, EIF5B, ELAVL4, ERI2, ESF1, EWSR1, EXOC4, EXOC6B, FANCI, FBXW7, FER, FERMT2, FGFR1, FILIP1L, FMNL2, FNBP4, FOXO1, FRYL, G3BP1, G3BP2, GALNT1, GCAT, GFM1, GGT7, GLCE, GPAA1, GPATCH4, GPM6A, GRB14, GSK3B, H2AC6, HCFC1, HDGFL3, HEATR3, HEATR6, HECTD1, HHIP, HIPK1, HK1, HMCN1, HSP90AB1, HSPD1, HUWE1, IFT81, INO80, INTS2, INTS8, JARID2, JMJD1C, KDM3A, KDM6A, KDM6B, KHDC4, KIF15, KIF18A, KIF5C, KLF4, KLHL15, KLHL2, KMT2A, KNL1, KPNB1, KPTN, KTN1, LARS1, LENG8, LRP6, LRP8, LRRCC1, LSAMP, LTA4H, LUC7L3, MAGI3, MAML2, MAP1B, MAP3K12, MAT2A, MBD5, MBNL1, MCCC1, MDN1, MECOM, MED1, MEF2C, MEIS2, MMP16, MRTO4, MSTO1, MYC, MYCBP2, NAP1L1, NAV3, NBEA, NCAPG, NDC80, NEXN, NFIA, NFIB, NFXL1, NMT1, NOP56, NOVA1, NPPB, NSD3, NT5C3A, NUP155, NVL, OGT, PABPC4, PABPN1, PAPOLG, PARG, PARPBP, PCCA, PCM1, PCNX2, PDE3B, PDS5A, PDSS1, PFDN1, PGAP1, PHF12, PHF6, PKP4, PLCB1, PLCG2, PLXNC1, PNISR, PNN, POLA1, POLR1C, POMGNT1, PPIP5K2, PPP1R10, PPP1R9A, PPP2R5E, PRKG1, PRMT3, PRMT5, PRP4K, PRPF40A, PRR12, PRRC2C, PSIP1, PTBP2, PTCH1, PUS7, PWWP2A, R3HDM1, RAD54L, RAE1, RALYL, RAPGEF6, RBL1, RBM25, RBM26, RBM27, RBM46, RCC2, RERE, REV1, RHOF, RHOQ, RIF1, RNF44, ROBO2, ROCK1, ROCK2, RPAP2, RPRD2, RRP9, RSRC1, RTTN, RWDD1, SAMD5, SASS6, SBNO1, SCAF8, SEC24C, SEMA3D, SERBP1, SF3B1, SFMBT1, SFPQ, SIRT1, SIX4, SKP2, SLC25A12, SLC4A7, SLF1, SMARCAD1, SMC1A, SMC2, SMC4, SMC6, SNAPC1, SOBP, SON, SOX2, SOX4, SOX6, SPDL1, SPIRE1, SRFBP1, SRPK1, SRPK3, SRRM1, SRRM2, SRSF2, SRSF5, SRSF7, SSX2IP, STAG1, STAG2, STK39, STRBP, STRN3, SUPT16H, SYNCRIP, TAF1B, TCF4, TCF7L2, TDRD12, TET2, TEX10, THOC1, THOC2, TIMM23, TIPIN, TLE4, TMEM256, TMEM63B, TNPO1, TNRC6A, TNRC6B, TOP2A, TOX, TPR, TPX2, TRA2B, TRIM28, TRMT1L, TRPM7, TRPS1, TSPAN33, TTBK2, TTN, TUT4, U2SURP, UBR5, UNC5C, UPF2, USP10, USP44, USP45, USP9X, UTP20, UVRAG, VPS13A, VPS33B, WDR33, WDR35, WDR43, WNK3, XPO1, XRN1, ZC3H13, ZCCHC7, ZDHHC6, ZEB2, ZFC3H1, ZFHX4, ZNF148, ZNF236, ZNF280D, ZNF654, ZNF664, ZNF827, ZRANB2

Column: Table_1.XLSX-Supplementary_Table_1-Gene
Caption: downregulation of pluripotency genes, and upregulation of trophoblast marker genes compared to undifferentiated cells (**Supplementary Table 1**)  Click here for additional data file
Genes (8): CGA, GATA3, KRT23, KRT7, NANOG, PGF, SOX2, TFAP2A

Column: Table_6.XLSX-Sheet1-GeneSymbol; Table_6.XLSX-Sheet1-Gene
Caption: always upregulated in nuclei from 5% O2 rather than in nuclei from 20% O2 (**Supplementary Table 6**)  Click here for additional data file
Genes (28): ADM, CAV1, DDIT4, EGFR, EGLN3, ELF3, ENG, FLT1, GAPDH, IGFBP5, IL1RAP, KLF6, LDHA, LGALS1, LOXL2, MEGF6, MIF, MMP2, NDRG1, P4HA1, PGF, RAP2B, RHOBTB1, RYBP, SLC2A1, UGP2, VEGFA, WEE1
